Paper: PMC6678801
Source: Rummagene, which extracts columns of genes from supplementary tables. Genes are given as human symbols even where the study used another organism, and not in the table's order.

Column: cancers-11-00940.nxml--Cytokine_Chemokine
Caption: day of collection (one week or three months after an encounter with the mycobacteria). **Table 3**  Summary of cytokines and chemokines detected in urineIL-1βIL-2IL-4IL-5IL-6IL-8IL-9IL-10IL-12p70IL-15IL-17IL-18BPaIL-22IL-23TNF-αIFN-γMIP1βMIGCXCL10RANTESTRAIL
Genes (13): CCL5 CXCL10 CXCL9 IL10 IL15 IL17A IL2 IL22 IL4 IL5 IL6 IL9 TNFSF10
